Source: Rummagene, which extracts columns of genes from supplementary tables. Genes are given as human symbols even where the study used another organism, and not in the table's order.

Genes (13): HFM1, BEGAIN, BCL2, BMP2, KCTD2, DACH1, THSD4, SENP5, SLCO5A1, GREB1, KIF16B, ROCK1, CEP70
Column: 13058_2014_Article_464.nxml--Abbreviation
Caption: data available from breast cancer patients [26]-[29],[33],[34]. Three genes (described in details in Table **1**)  Details of GATA3 target genes tested in this workBCL2DACH1THSD4SLCO5A1GREB1BEGAINCEP70ROCK1SENP5KIF16BKCTD2HFM1BMP2ERBB4 (HER4)

Paper: PMC4303202
